Paper: PMC9532607
Source: Rummagene, which extracts columns of genes from supplementary tables. Genes are given as human symbols even where the study used another organism, and not in the table's order.

Column: Table1.XLSX-Table_S6-Unnamed_1
Caption: Click here for additional data file
Genes (202): SETD2 SMAD4 IRF1 IGF1R BAK1 BCL2 ACVRL1 CAV1 BAD YBX1 GYG1 NOTCH1 RB1 MSH2 MYC HIF1A SHC1 RAD51 LDHA MAPK1 BRD4 SMAD3 SQSTM1 CHEK2 PIK3CA COPS5 TSC2 RPS6KA1 XRCC1 ANXA7 ESR1 NDP KEAP1 DVL3 GATA6 STK11 PREX1 CTLA4 RPS6KB1 YWHAB ATM CLDN7 MT-CO2 AKT1S1 RAF1 ARID1A PGR XBP1 YWHAZ MS4A1 CDK1 LCN2 SYP LDHB BRAF TYMS NDRG1 NRAS PKM CASP9 ADAR PDCD4 TGM2 SRC GATA3 PC MET CCNE2 BCL2A1 PRKCD CA9 ETS1 E2F1 PARP1 ANXA1 MAPK14 FOXO3 ARAF RBM15 CDKN1B PYGL CDH1 INPP4B EPPK1 BECN1 RPTOR NFE2L2 CCNE1 PDCD1 KDR SDHB MTOR PTEN STMN1 MACC1 ITGA2 ASNS EEF2K RAD50 TP53BP1 MAPK9 TSC1 MYH11 ERCC1 CD274 RAB25 SERPINE1 KIT BCL2L1 TFRC RELA ERRFI1 BCL2L11 COL6A1 PRKCB CHEK1 STAT5A BID PDPK1 STAT3 BIRC2 JAK2 PRKCA NRG1 DUSP4 SLC1A5 MYH9 ERBB2 EIF4E MAP2K1 DIABLO CASP8 ERBB3 CDKN2A BRCA2 BAX CTNNA1 SMAD1 G6PD DPP4 EEF2 ERCC5 KRT5 MRE11 LCK CDH2 SRSF1 CCNB1 KAT2A PIK3R1 CCND1 PRKAA1 BAP1 PYGB RPS6 YAP1 PTPN11 TP53 CDH3 FN1 EGFR PYGM EIF4EBP1 COG3 MAPK8 NF2 STIL EZH2 XRCC5 IGFBP2 PRDX1 HSPA1A AXL ENY2 FASN EIF4G1 TP63 SYK YWHAE FOXM1 CTNNB1 DIRAS3 AR CHGA ACACA RET JUN PECAM1 PEA15 TUBA1B IRS1 MSH6 SCD CASP3 CDKN1A PXN CASP7 GAB2 GAPDH GYS1 RICTOR PARK7
